Paper: PMC5599028 (part 1 of 2)
Source: Rummagene, which extracts columns of genes from supplementary tables. Genes are given as human symbols even where the study used another organism, and not in the table's order.

Column: pone.0183815.s001.xlsx-Top_1_500_enriched_probes-Unnamed_4
Caption: the two control subjects and the identified genes in the miRNA-targetomes are shown in **S1 Tables**  Top 1,500 Ago2-IP-enriched probes of each IP experiment and the identified genes in the miRNA-targetomes.The top 1,500 most IP-enriched probes of each of the four IP experiments are ranked based on the IP/T ratios. The miRNA-targetomes of the unstimulated and TGF-β1-stimulated lung fibroblasts were defined as the overlap of the top 1,500 most IP-enriched probes in the fibroblasts of the two control subjects (see Fig 5).(XLSX)  Click here for additional data file
Genes (1146): AASDHPPT ABCB10 ABCB6 ABCC5 ABCC6 ABHD17B ABHD17C ABT1 ABTB1 ACBD5 ACTB ACTG1 ACTR10 ACVR2B ADA ADAM19 ADAM9 ADAMTS8 ADAMTS9 ADAT1 ADCK1 ADGB ADGRL2 ADHFE1 ADM ADNP2 ADRB2 AGPAT5 AHCTF1 AHNAK AKR1B10 ALG10 ALG13 ALG3 ALG9 ALOX5AP AMER1 AMMECR1 AMMECR1L ANGEL1 ANKRD26 ANKRD33B ANKRD46 ANKRD49 ANKRD52 ANXA11 AP1S3 AP2S1 AP3M1 APAF1 APBB3 AQP11 AREL1 ARFGEF1 ARHGAP28 ARHGAP42 ARHGEF12 ARHGEF26 ARHGEF39 ARID2 ARID3A ARID3B ARL13B ARL15 ARL5B ARMC7 ARMC8 ARMCX2 ARNT2 ARPC2 ARRDC3 ASAP2 ASB13 ASTE1 ATAD2B ATG10 ATL2 ATOX1 ATP13A3 ATP5MC2 ATP6V0D1 ATP6V1G1 ATPAF1 ATXN1 ATXN7L3 AVL9 AXIN2 B2M B3GLCT B3GNT2 B3GNT5 BACH1 BACH2 BAGE BAK1 BAZ2A BAZ2B BBC3 BBIP1 BCL2L11 BEGAIN BKGD BMF BPTF BRD1 BRI3 BRWD1 BRWD3 BTBD7 BTG2 BTRC BZW2 C12orf76 C1QTNF6 C1orf159 C1orf216 C1orf52 C2orf68 C2orf69 C3orf52 C4orf36 C5orf15 C6orf136 C8orf58 C8orf76 CABYR CACNB2 CALM2 CAMKMT CAP2 CAPRIN1 CARF CARNMT1 CASP3 CASP4 CASP5 CASP8 CASTOR1 CAV2 CBFA2T2 CBLB CBX2 CCDC138 CCDC28A CCDC28B CCDC71L CCL2 CCL7 CCL8 CCNA2 CCNE1 CCNE2 CCNF CCNJ CCSAP CD200 CD274 CD2AP CD46 CDC25A CDC25C CDC37L1 CDC50B CDC7 CDCA4 CDK8 CDKN1B CDKN1C CDON CELF2 CEMIP2 CEP55 CEP76 CERCAM CHAC1 CHD7 CHD9 CHIC1 CIAO2A CISH CITED4 CLCN5 CLDN11 CLDN12 CLDN24 CLP1 CNOT1 CNOT11 CNOT4 CNOT6 CNOT6L COIL COL15A1 COL1A1 COL1A2 COL21A1 COL24A1 COL27A1 COL3A1 COL4A1 COL4A5 COL5A2 COL6A1 COL6A3 COLGALT1 COPS4 COPS7B COX10 COX14 CPA4 CPEB2 CPEB3 CPNE8 CPT2 CRADD CREBRF CRIM1 CRY2 CRYZ CSGALNACT2 CTDSPL2 CTPS2 CTSA CTTNBP2 CUTC CXCL12 CXCL2 CXCL6 CXCL8 CYB5R3 CYP1B1 CYP2R1 DAB2 DCAF12 DCAF7 DCBLD1 DCP1B DCP2 DCTN5 DDHD1 DDIT4 DDTL DDX3Y DENND1B DENND4C DENND6A DEPDC1B DEPDC5 DHX40 DICER1 DIDO1 DLD DLX5 DNAJB9 DNAJC19 DNAJC27 DNM3 DNMT3B DOCK10 DOCK4 DOP1A DORIP1 DOT1L DPH3 DPH6 DPY19L1 DTWD2 DUS1L DUSP1 DUSP10 DUSP16 DUSP18 DUSP2 DUSP5 DUSP6 DVL3 DYNLT1 E2F3 E2F5 E2F6 E2F7 E2F8 ECE2 EDRF1 EGR1 EID2B EIF1AD EIF2AK3 EIF4E2 EIF4EBP2 ELAC2 ELOVL4 ELOVL5 EMP1 ENTPD7 EPAS1 EPB41L4B EPC1 EPDR1 EPG5 ERCC4 ERCC6 ERH ESYT1 ETFDH ETNK1 ETS1 EXOC8 EZH2 FADS3 FAM124A FAM135A FAM193B FAM222B FAM234B FAM91A1 FASTKD5 FAT4 FBN2 FBXO10 FBXO3 FBXW7 FCGBP FEM1B FGF2 FGL2 FHIP2A FIGN FIGNL2 FKTN FLVCR2 FMNL2 FMO4 FMO5 FNDC3B FNIP1 FNIP2 FOS FOSL1 FOXN2 FOXO3 FOXP2 FOXQ1 FOXRED1 FPGT FRAT2 FSCN1 FUCA1 FUT4 FYTTD1 FZD6 GAB1 GAL3ST4 GAPVD1 GATA6 GBA2 GCA GEMIN2 GINS1 GLCCI1 GLI2 GLMN GLMP GLS GMCL1 GMPR GNPDA1 GOLGA8A GORAB GPATCH2L GPCPD1 GPR137B GPRC5A GPX7 GSAP GTF2B GTPBP2 H2AZ2 H3-3A HAPLN3 HAT1 HAUS3 HBG1 HBP1 HBS1L HECTD1 HECTD2 HERPUD1 HIC1 HIC2 HIGD2A HIVEP1 HMGA2 HMGB2 HMGCS1 HNRNPH3 HOMEZ HOXA10 HOXA3 HOXA5 HOXA9 HOXB2 HPS3 HS1BP3 HS3ST3B1 HSPA14 HSPG2 HTATIP2 HYCC2 IBA57 IFT20 IFT56 IGDCC3 IGDCC4 IGF2 IGF2BP1 IGF2BP3 IKZF2 IL15RA IL1RAP IL6 IL6R IMPA1 ING3 ING4 INPP5A INTS2 INTS6L INTU IPMK IPPK IQCJ-SCHIP1 IREB2 IRF2 IRF9 IRGM IRS2 ISCA1 ISCU ISLR IST1 JADE1 JARID2 JAZF1 JKAMP KANK1 KAT6A KBTBD2 KBTBD3 KBTBD7 KCNA3 KCNRG KCNT2 KCTD16 KCTD21 KCTD3 KDM3A KDM5B KDM6A KGD4 KHNYN KIAA1958 KIF16B KIT KLHDC10 KLHDC3 KLHL28 KLHL3 KMT5B KMT5C KPNA5 KRABD5 KRTAP19-7 L3MBTL1 LAMA2 LAMC1 LAPTM4A LARP4 LATS1 LBR LCOR LCORL LCTL LEF1 LFNG LGR4 LIG4 LIN52 LINS1 LIPA LIPT2 LMBR1L LMNB1 LMO7 LOXL2 LPAR4 LPAR6 LPCAT4 LRFN5 LRIG3 LRRC1 LRRC42 LRRC8B LSM11 LURAP1 LURAP1L LYPD3 LYPLA2 LYSMD2 LYSMD4 MAB21L1 MACIR MAGEB2 MAGOHB MAP3K1 MAP3K8 MAP4K2 MAP4K3 MAP6 MAPK6 MAPK8 MARCHF3 MARCHF7 MAT2A MATCAP1 MAX MAZ MBOAT1 MBTD1 MCL1 MCU MDM2 MEAF6 MEAK7 MED26 MEOX2 METAP2 METTL21A MEX3B MFAP3 MFHAS1 MGST3 MICB MIDN MIER3 MIGA1 MKNK2 MLLT10 MMADHC MMD MMP15 MNT MON2 MOV10 MRPL15 MRPL20 MRS2 MSL1 MSL3 MSMO1 MT1A MT1B MT1E MT1M MTERF1 MTF1 MTF2 MTFP1 MTHFR MTM1 MVB12B MYC MYCBP MYLIP N4BP2L1 NAA60 NABP1 NAP1L3 NAPB NASP NCEH1 NCR3LG1 NDFIP2 NDUFAF6 NDUFV3 NECAP1 NECTIN2 NEK7 NET1 NFS1 NHEJ1 NHLRC2 NHLRC3 NID1 NKRF NKX6-2 NLK NLRX1 NMD3 NNT NOD1 NOL4L NOP10 NPEPPS NPHP3 NPL NR4A1 NR6A1 NRAS NREP NUAK2 NUDCD1 NUP153 NUP160 NUP58 NYNRIN OPA3 OPHN1 OTUD3 OTUD4 OXA1L OXER1 P3H2 PABPC1 PABPC3 PABPC5 PACC1 PAFAH1B2 PAN2 PANK3 PARD6B PARP11 PBX3 PCGF3 PCMTD2 PCTP PCYOX1L PDCD1LG2 PDE7A PDE7B PDGFA PDGFD PDGFRA PDHX PDIK1L PDLIM7 PDS5B PDSS1 PELI1 PER2 PER3 PEX11B PEX13 PFKFB4 PGAP1 PGAP4 PGAP6 PGGT1B PGM2L1 PHF12 PHF19 PHF20L1 PIGC PIGN PIGU PKDCC PKIA PKN2 PLAG1 PLAGL1 PLAGL2 PLEKHA1 PLK3 PLN PLOD2 PLXNA4 PLXNC1 PMP22 PNN PNP PNRC2 PODN POTEF POTEI POTEM POU2F1 PPARA PPARG PPFIA3 PPIC PPIF PPM1A PPM1B PPP1CA PPP1CC PPP1R15B PPP1R37 PPP1R3D PPP2R2A PPT1 PPT2 PRDM1 PRDM2 PRDM5 PRELID2 PRKAA1 PRKAG2 PRKX PROSER3 PRPS1L1 PRR5L PSKH1 PSMA6 PTAR1 PTEN PTGR3 PTPN3 PUDP PXYLP1 QRFP RAB1A RAB28 RAD17 RAD9A RAG1 RALGAPB RAMAC RANBP2 RAP2C RAPGEF3 RARB RARS1 RASA2 RASD1 RASSF3 RB1 RBAK RBFOX2 RBM12B RBM15B RBM24 RBM38 RBMS1 RC3H2 RCC2 RCE1 RCHY1 RECK RFC3 RFFL RFX7 RGMB RGS16 RGS2 RHEBL1 RHOB RHOBTB1 RHOT1 RIC1 RIMKLB RIPOR2 RIT2 RMND5A RNF138 RNF144B RNF170 RNF38 RNFT1 RNLS RNMT RPL23 RPLP0 RPN2 RPS28 RPS6KA5 RPUSD3 RRP8 RSPH14 RTKN RUNX1 S100A11 S100PBP SACM1L SACS SALL1 SAMTOR SARM1 SATB2 SCHIP1 SCML1 SCML2 SDCBP SDHD SEC24A SECISBP2 SECISBP2L SEMA7A SEPTIN14 SEPTIN8 SERTAD3 SESN1 SETD1B SETD5 SETD6 SETDB1 SFT2D3 SGK1 SGK3 SHANK2 SHISA5 SHLD1 SHPRH SHROOM2 SIAH1 SIKE1 SIRT1 SIRT4 SKIDA1 SKP2 SLAIN2 SLAMF9 SLC10A7 SLC14A1 SLC16A14 SLC17A5 SLC18B1 SLC19A2 SLC25A13 SLC25A37 SLC26A6 SLC2A14 SLC2A3 SLC35A4 SLC35D2 SLC35F5 SLC37A4 SLC38A4 SLC39A10 SLC40A1 SLC45A4 SLC46A3 SLC4A7 SLC5A6 SLC67A2 SLC71A1 SLC7A2 SLC7A6 SLC9B1 SLCO2A1 SMAD7 SMARCAD1 SMIM13 SMIM3 SMTNL2 SNN SNRK SNX16 SNX24 SNX4 SOCS1 SOCS3 SOCS7 SOS2 SOWAHC SOX5 SPATA6 SPATA7 SPCS1 SPG7 SPIN4 SPOPL SPRTN SPRY1 SPRY4 SPRYD4 SPTBN4 SRD5A1 SRD5A3 SRSF1 SS18L1 SSH2 STARD13 STK35 STK38L STK39 STK40 STX3 SUCLA2 SUCO SULT4A1 SUPT3H SVIP SWSAP1 SYNRG SYVN1 TAF11 TANC1 TARBP2 TBC1D22B TBC1D7 TBP TBPL1 TBX2 TCF7L1 TCP11L2 TDG TEDC1 TEKT4 TET1 TET2 TEX26 TFAM TFAP2E THAP2 THAP5 THBS1 TICRR TIMM8B TIRAP TLNRD1 TLR4 TM2D2 TMA7 TMED5 TMEM101 TMEM106A TMEM121B TMEM131L TMEM134 TMEM150A TMEM167A TMEM177 TMEM18 TMEM245 TMEM253 TMEM258 TMEM267 TMEM64 TMPO TMTC3 TMTC4 TNFAIP3 TNFRSF11B TNFSF10 TNFSF9 TNKS2 TNRC6A TOGARAM2 TOR2A TP53INP1 TRANK1 TRAPPC1 TRAPPC14 TRIB1 TRIB2 TRIM23 TRIM62 TRIQK TRMT10A TRPC3 TSC22D2 TSC22D3 TSLIG3B TSPAN9 TSPO2 TTC17 TTC31 TTLL11 TUBGCP3 TUSC2 TXNIP U2SURP UBN2 UBTD2 UBXN8 UCHL3 UHMK1 ULK3 UQCC6 UQCR10 USP10 USP28 USP31 USP32 USP37 USP40 USP44 USP45 USPL1 VAPB VCPKMT VMAC VPS36 VPS4B VRK3 WASF1 WDCP WEE1 WIPI1 XKR8 XPNPEP3 XPO6 XXYLT1 XYLT2 YOD1 YRDC YTHDF2 YTHDF3 ZAN ZBED4 ZBTB10 ZBTB34 ZBTB39 ZBTB49 ZBTB5 ZC3H12C ZCCHC10 ZCCHC2 ZCCHC3 ZCCHC8 ZCCHC9 ZDHHC12 ZDHHC13 ZEB2 ZFAND3 ZFAND5 ZFHX3 ZFHX4 ZFP36 ZFP36L1 ZFP37 ZFYVE16 ZFYVE26 ZHX1-C8orf76 ZKSCAN3 ZKSCAN4 ZKSCAN7 ZNF10 ZNF100 ZNF107 ZNF121 ZNF136 ZNF138 ZNF141 ZNF174 ZNF180 ZNF195 ZNF208 ZNF217 ZNF222 ZNF253 ZNF254 ZNF257 ZNF266 ZNF267 ZNF268 ZNF273 ZNF275 ZNF280B ZNF281 ZNF3 ZNF320 ZNF334 ZNF341 ZNF343 ZNF346 ZNF35 ZNF362 ZNF414 ZNF429 ZNF430 ZNF432 ZNF436 ZNF439 ZNF44 ZNF469 ZNF473 ZNF479 ZNF486 ZNF492 ZNF493 ZNF518A ZNF530 ZNF543 ZNF566 ZNF567 ZNF572 ZNF594 ZNF595 ZNF606 ZNF608 ZNF615 ZNF623 ZNF626 ZNF644 ZNF658 ZNF662 ZNF669 ZNF675 ZNF676 ZNF678 ZNF681 ZNF682 ZNF695 ZNF699 ZNF700 ZNF710 ZNF714 ZNF718 ZNF721 ZNF726 ZNF727 ZNF728 ZNF729 ZNF730 ZNF732 ZNF735 ZNF736 ZNF737 ZNF738 ZNF776 ZNF783 ZNF791 ZNF792 ZNF816 ZNF823 ZNF827 ZNF836 ZNF844 ZNF85 ZNF879 ZNF880 ZNF90 ZNF91 ZNF92 ZNF93 ZNF99 ZNFX1 ZNRF2 ZNRF3 ZSCAN25 ZSCAN29 ZSCAN9 ZSWIM4 ZSWIM6 ZSWIM7

Column: pone.0183815.s001.xlsx-Top_1_500_enriched_probes-Unnamed_9
Genes (1166): AASDHPPT ABCB10 ABCB6 ABCC5 ABCC6 ABCD4 ABHD13 ABHD17B ABHD17C ABITRAM ABT1 ABTB1 ACBD5 ACP3 ACTR10 ACTRT2 ACVR1C ACVR2B ADA ADAMTS8 ADAMTS9 ADCK1 ADGRL2 ADHFE1 ADM ADNP2 ADRB2 AGO4 AGPAT4 AGPAT5 AHCTF1 AHNAK AKR1B10 ALG13 ALG3 ALG6 ALG9 ALOX5AP AMER1 AMMECR1 AMMECR1L ANAPC1 ANKRD33B ANKRD46 ANKRD49 ANKRD52 ANXA11 AP1AR AP1S3 AP2S1 AP3M1 AP4B1 APAF1 APBB3 AQP11 AREL1 ARFGEF1 ARHGAP18 ARHGAP28 ARHGAP42 ARHGEF26 ARID2 ARID3A ARID3B ARL5B ARL5C ARMC7 ARMC8 ARMCX2 ARPC2 ARPC5 ARRDC3 ARRDC4 ASB13 ASTE1 ATAD2B ATG10 ATL2 ATOSB ATOX1 ATP13A3 ATP5MC2 ATP5ME ATP5MF ATP5MJ ATP6V0D1 ATP6V1G1 ATPAF1 ATXN1 ATXN7L3 AUH B3GNT2 B3GNT5 BACH1 BACH2 BAK1 BAMBI BAZ1A BAZ2A BAZ2B BBC3 BBIP1 BCL2L11 BIVM BKGD BMF BNIP1 BNIP2 BORA BORCS6 BRD1 BRI3 BRINP3 BRWD1 BRWD3 BTBD7 BTBD8 BTG2 BTRC BZW2 C12orf76 C1QTNF6 C1orf159 C1orf52 C1orf56 C2orf42 C2orf68 C2orf69 C3orf52 C5orf15 C6orf136 C8orf58 C8orf76 CA13 CABYR CACNB2 CAMK1D CAMKMT CAPRIN1 CAPRIN2 CARF CARNMT1 CASD1 CASP3 CASP4 CASP5 CASP8 CASTOR1 CAV2 CBFA2T2 CBLB CBX2 CCDC157 CCDC28A CCDC28B CCDC71L CCL2 CCL7 CCNA2 CCNE1 CCNE2 CCNJ CCNJL CCNT2 CCSAP CD200 CD274 CD2AP CD72 CDC25A CDC25C CDC7 CDCA4 CDK8 CDKAL1 CDKN1B CDKN1C CEBPG CELF1 CEMIP2 CENPK CEP55 CEP57L1 CEP76 CERCAM CHAC1 CHCHD2 CHD7 CHD9 CHIC1 CIAO2A CILK1 CISH CITED4 CLCF1 CLDN11 CLDN12 CLDN24 CLEC16A CLP1 CLTC CNEP1R1 CNOT11 CNOT4 CNOT6 CNOT6L CNRIP1 COIL COL15A1 COL24A1 COL27A1 COL3A1 COL4A1 COL4A5 COL5A2 COL6A1 COLGALT1 COP1 COPS4 CORO2A COX10 COX14 COX16 COX5A CPA4 CPEB2 CPEB3 CPT2 CRADD CREBRF CREBZF CRY2 CSGALNACT2 CTC1 CTDSPL2 CTPS2 CTSA CTTNBP2 CUTC CXCL12 CXCL2 CXCL8 CXXC5 CYB5R3 CYB5R4 CYP1B1 CYP2R1 CYRIB DAB2 DCAF12 DCBLD1 DCP1B DCP2 DDHD1 DDI2 DDIT4 DENND11 DENND1B DENND2C DENND4C DENND6A DEPDC1B DEPDC5 DET1 DICER1 DLX5 DNAAF9 DNAJB9 DNAJC19 DNAJC27 DNMT3B DOCK10 DOCK4 DOLK DOP1A DORIP1 DPH3 DPY19L1 DPY19L3 DUS1L DUSP1 DUSP10 DUSP16 DUSP18 DUSP5 DUSP6 DYNLT1 E2F3 E2F5 E2F6 E2F7 EAF1 EBF1 ECE2 EGR1 EIF1AD EIF4E2 EIF4EBP2 ELF4 ELOVL4 EMP1 ENTPD7 EOGT EPAS1 EPB41L4B EPC1 EPDR1 EPG5 ERCC6 ERH ERRFI1 ESYT1 ETFDH ETNK1 ETS1 EXOC8 EZH2 FAM107B FAM124A FAM135A FAM193B FAM217B FAM222B FAM234B FAM43A FANCF FAR1 FAS FASTKD5 FBXO10 FBXO3 FBXW7 FDXACB1 FEM1B FGF2 FGF9 FIGN FIGNL2 FKTN FMO4 FMO5 FNDC3A FNDC3B FNIP1 FNIP2 FOS FOXN2 FOXO3 FOXQ1 FPGT FPGT-TNNI3K FRAT2 FRS3 FSCN1 FUCA1 FUT4 FYTTD1 FZD6 G2E3 GABPB1 GAL GALNT4 GATA6 GBA2 GCA GEMIN2 GINS1 GLCCI1 GLI2 GLMN GLMP GLS GMCL1 GNB3 GOLT1B GORAB GPAM GPATCH2L GPCPD1 GPR137B GPRC5A GPX7 GRB10 GRK3 GSAP GTF2B GTF2E1 GTPBP2 H2AZ2 H3-3A H3-4 H3C1 HAPLN3 HAS2 HAT1 HAUS3 HAX1 HBG1 HBP1 HBS1L HDIP1 HEATR5B HECTD2 HERPUD1 HEY1 HIC1 HIC2 HIGD2A HIVEP1 HMGA2 HMGB2 HMGCR HMGCS1 HNRNPH3 HOMEZ HOXA10 HOXA3 HOXA5 HOXA9 HOXB2 HS1BP3 HSDL1 HSPA14 HSPG2 HTATIP2 HTR7 HYCC2 IBA57 IFT20 IGF2 IGF2BP1 IGF2BP3 IKZF2 IL1RAP IL6 IL6R IMPA1 ING3 ING4 INPP5A INTS6L IPMK IPPK IQCJ-SCHIP1 IREB2 IRGM IRX2 ISCA1 ISCU ISLR ITGB8 JADE1 JARID2 JAZF1 KANK1 KARS1 KAT6A KBTBD6 KBTBD7 KBTBD8 KCNA3 KCNRG KCNT2 KCTD16 KCTD21 KCTD3 KDM3A KDM5B KDM6A KDM7A KGD4 KHNYN KIAA1958 KIF16B KIT KLF3 KLHDC3 KLHL28 KLHL3 KMT2C KMT5B KMT5C KPNA5 KRIT1 KRTAP19-7 KRTAP20-2 L3MBTL1 LAMA1 LAMA2 LAMC1 LAPTM4A LARP4 LATS1 LATS2 LBR LCORL LEF1 LFNG LGR4 LIG4 LINS1 LIPA LIPT1 LIPT2 LMBR1L LMNB1 LMO7 LONRF1 LOXL2 LPAR6 LRIG3 LRRC1 LRRC40 LRRC8B LSM11 LURAP1 LURAP1L LYPD3 LYPLA1 LYPLA2 LYSMD2 LYSMD4 MACIR MAGEH1 MALT1 MAP2 MAP2K4 MAP3K1 MAP3K8 MAP4K2 MAP4K3 MAPK6 MAPK8 MARCHF7 MARK3 MAT2A MATCAP1 MATN3 MAZ MBD4 MBOAT1 MBTD1 MCL1 MCU MDM4 MEAF6 MEAK7 MED26 MED28 METAP2 METTL21A MEX3B MFAP3 MICA MICB MIDN MIER3 MIGA1 MKNK2 MLLT10 MMADHC MMD MMP1 MNT MON2 MOV10 MPZL3 MRPL15 MRPL20 MRPL22 MRPS35 MRS2 MSH5 MSL1 MSL3 MT1B MT1E MT1H MT1M MTERF1 MTF1 MTF2 MTFP1 MTHFR MTMR14 MTUS1 MVB12B MYC MYCBP MYLIP N4BP2L1 NAA60 NABP1 NAP1L1 NAP1L3 NAP1L5 NAPB NASP NCBP2AS2 NCEH1 NCOA5 NDFIP2 NDUFA12 NDUFA2 NDUFAF6 NDUFB5 NDUFV3 NECTIN2 NET1 NEU1 NFS1 NHEJ1 NHLRC3 NID1 NKAPD1 NKRF NLK NLRX1 NME6 NNT NOD1 NOL4L NOP10 NPEPPS NPHP3 NR1D2 NR6A1 NRAS NREP NTAQ1 NUAK2 NUDCD1 NUP153 NUP50 NUP58 NYNRIN OPA3 OTUD3 OTUD4 OXA1L P3H2 PABPC1 PABPC3 PABPC4L PAFAH1B2 PAN2 PANK1 PANK3 PAQR3 PARD6B PBX3 PCGF3 PCMTD1 PCMTD2 PCTP PCYOX1L PDCD1LG2 PDE7A PDE7B PDGFA PDHX PDIK1L PDLIM7 PDS5B PDSS1 PELI1 PER3 PEX11B PEX13 PFKFB4 PGAP1 PGAP2 PGAP4 PGAP6 PGM2L1 PHC2 PHF19 PHF20L1 PHLDB2 PIEZO1 PIGC PIGP PKDCC PKIA PKN2 PLAG1 PLAGL1 PLAGL2 PLCL1 PLEKHA1 PLK3 PLOD2 PLSCR4 PMAIP1 PMP22 PNN PNP PNRC2 POLR1B POU2F1 PPFIA3 PPIC PPIF PPM1A PPP1CA PPP1CC PPP1R15B PPP1R3C PPP1R3D PPP2R2A PPP4R3A PPT1 PPT2 PRCD PRDM1 PRDM2 PRDM5 PRELID2 PRKAA1 PRKAG2 PRKAR2B PRKCE PRKX PROSER1 PRPS1 PRPS1L1 PRR5-ARHGAP8 PRR5L PRTG PRUNE1 PSENEN PSKH1 PSMA6 PSMC1 PTAR1 PTEN PTGR3 PTGS2 PTPN3 PTPRD PTPRJ PTPRQ PUDP PURG PXYLP1 QRFP RAB1A RAB28 RAD17 RAD9A RALGAPB RAMAC RANBP2 RAP2C RAPGEF2 RARB RARS1 RASA2 RASAL2 RASD1 RASSF3 RB1 RBAK RBFOX2 RBM15B RBM24 RBM38 RBM47 RBMS1 RBSN RC3H2 RCC2 RCE1 RCHY1 RECK REV3L RFFL RFX7 RGS2 RHEBL1 RHOB RHOBTB1 RHOBTB3 RIC1 RIPOR2 RIT2 RMND5A RNF122 RNF138 RNF141 RNF170 RNF212 RNF38 RNF44 RNFT1 RNMT RPIA RPN2 RPUSD3 RREB1 RRP8 RSPH14 RTKN RTL10 RTL3 RUFY3 RUNX1 S100A1 S100A11 S100PBP SACM1L SACS SAMD13 SAMTOR SATB2 SCAF11 SCARB1 SCHIP1 SCML2 SDCBP SDF2 SDHD SEC24A SECISBP2 SECISBP2L SEMA4C SEMA7A SERF2 SERPINB9 SERTAD1 SERTAD3 SERTAD4 SESN1 SETD6 SETDB1 SFT2D3 SFXN1 SGK1 SGK3 SHISA5 SHPRH SIAH1 SIAH2 SIKE1 SIRT1 SIRT4 SKP2 SLAIN2 SLAMF9 SLC10A7 SLC14A1 SLC16A6 SLC17A5 SLC18B1 SLC19A2 SLC25A13 SLC25A37 SLC26A6 SLC2A14 SLC2A3 SLC35D2 SLC35F5 SLC38A9 SLC39A10 SLC39A8 SLC40A1 SLC45A4 SLC46A3 SLC4A7 SLC5A6 SLC60A1 SLC67A2 SLC71A1 SLC9B1 SMARCAD1 SMCO4 SMIM13 SMIM3 SNAI1 SNAPIN SNN SNRK SNX24 SNX4 SOCS1 SOCS3 SOCS7 SOS2 SOWAHC SOX5 SPATA2 SPATA7 SPCS1 SPG7 SPRED1 SPRY1 SPRY4 SPRYD4 SRD5A1 SRD5A3 SS18L1 SSH2 ST3GAL6 STARD13 STK38L STK39 STK40 STRADB STX12 STX3 SUCO SUMO2 SWSAP1 SYNJ2BP-COX16 SYNRG SYVN1 TAF11 TANC1 TARBP2 TBC1D22B TBC1D7 TBCEL TBK1 TBP TBPL1 TCF7L1 TCP11L2 TDG TDP1 TEKT4 TENT5A TET1 TET2 TFAM TGFBR2 TGFBR3 THEM4 TICRR TIMM10 TIMM8B TLNRD1 TLR4 TM2D2 TMA7 TMCC1 TMED5 TMEM101 TMEM117 TMEM121B TMEM131L TMEM134 TMEM150A TMEM154 TMEM167A TMEM177 TMEM18 TMEM234 TMEM245 TMEM253 TMEM254 TMEM258 TMEM267 TMEM50B TMEM64 TMOD2 TMSB15B TMTC3 TMTC4 TNFAIP1 TNFAIP3 TNFRSF11B TNFRSF1B TNFSF10 TNFSF9 TNRC6A TOR2A TOX2 TP53INP1 TPP2 TRAF4 TRAFD1 TRAK2 TRANK1 TRAPPC1 TRAPPC14 TRIB1 TRIB2 TRIM23 TRMT10A TSC22D2 TSC22D3 TSPAN9 TTC17 TTC33 TTC9C TTLL11 TTLL4 TUBD1 TUSC2 TXNDC12 TXNIP UBAP2 UBN2 UBTD2 UBXN8 UCHL3 UHMK1 ULK3 UQCC6 UQCR10 USP10 USP28 USP37 USP40 USP44 USP45 USPL1 UTRN VCPKMT VIPAS39 VMAC VPS36 VPS4B VPS54 VRK3 WASF1 WDR33 WDR37 WEE1 WIPI1 WSB1 XKR8 XPO6 XXYLT1 XYLT2 YAE1 YOD1 YRDC YTHDF3 ZBED4 ZBTB34 ZBTB39 ZBTB5 ZCCHC10 ZCCHC2 ZCCHC3 ZCCHC8 ZCCHC9 ZDHHC12 ZDHHC13 ZEB2 ZFAND3 ZFAND5 ZFHX2 ZFHX3 ZFHX4 ZFP36 ZFP36L1 ZFP37 ZFYVE16 ZFYVE26 ZHX1-C8orf76 ZKSCAN3 ZKSCAN4 ZNF100 ZNF107 ZNF117 ZNF12 ZNF121 ZNF136 ZNF138 ZNF141 ZNF180 ZNF195 ZNF208 ZNF217 ZNF253 ZNF254 ZNF257 ZNF266 ZNF267 ZNF268 ZNF273 ZNF275 ZNF280A ZNF280B ZNF281 ZNF284 ZNF3 ZNF318 ZNF320 ZNF341 ZNF343 ZNF346 ZNF35 ZNF362 ZNF420 ZNF429 ZNF43 ZNF430 ZNF431 ZNF439 ZNF44 ZNF442 ZNF473 ZNF479 ZNF486 ZNF492 ZNF493 ZNF518A ZNF530 ZNF543 ZNF549 ZNF567 ZNF572 ZNF594 ZNF595 ZNF600 ZNF624 ZNF626 ZNF644 ZNF658 ZNF662 ZNF675 ZNF676 ZNF678 ZNF680 ZNF682 ZNF689 ZNF699 ZNF700 ZNF714 ZNF718 ZNF721 ZNF726 ZNF727 ZNF728 ZNF729 ZNF730 ZNF732 ZNF736 ZNF737 ZNF738 ZNF783 ZNF791 ZNF792 ZNF814 ZNF816 ZNF823 ZNF827 ZNF83 ZNF844 ZNF85 ZNF879 ZNF880 ZNF91 ZNF92 ZNF93 ZNF99 ZNFX1 ZNRF2 ZSCAN25 ZSCAN29 ZSWIM4 ZSWIM6 ZSWIM7

Column: pone.0183815.s001.xlsx-Top_1_500_enriched_probes-Unnamed_14
Genes (1128): AASDHPPT ABCB6 ABCC5 ABCC6 ABHD13 ABHD17B ABHD17C ABITRAM ABRACL ABT1 ABTB1 ACBD5 ACTA1 ACTA2 ACTG1 ACTR10 ACVR1B ACVR2B ADA ADAMTS5 ADAMTS8 ADGRL2 ADGRL4 ADHFE1 ADRB2 AGBL4 AGPAT4 AGPAT5 AHCTF1 AKNA AKR1B10 ALG13 ALG3 ALG9 ALKAL2 AMER1 AMMECR1 AMN1 ANKEF1 ANKRD13C ANKRD33B ANKRD46 ANKRD49 ANO3 AP1AR AP3M1 APAF1 APBB3 AQP11 AREL1 ARFGEF1 ARHGAP18 ARHGAP28 ARHGAP42 ARHGEF12 ARHGEF26 ARHGEF3 ARID2 ARID3A ARID3B ARL5B ARMCX2 ARNT2 ARPC5 ARRDC3 ARSJ ARSK ASB13 ASB5 ASPA ASTE1 ATAD2B ATF2 ATG10 ATG2B ATL2 ATOSB ATOX1 ATP13A3 ATP5MC2 ATP5ME ATP5MJ ATP6V1G1 ATPAF1 AUH AVPI1 B2M B3GLCT B4GAT1 BACH1 BACH2 BAK1 BAZ2A BAZ2B BBC3 BBIP1 BCDIN3D BCL2L11 BCO1 BEX5 BICC1 BIVM BLOC1S2 BMF BNIP1 BNIP2 BORA BRI3 BRPF3 BRWD1 BRWD3 BTBD7 BTG2 BTRC BZW2 C10orf143 C12orf76 C17orf58 C19orf18 C1orf159 C1orf216 C1orf52 C2orf42 C2orf69 C3orf52 C5orf15 C6orf136 C8orf58 C8orf76 CA13 CABYR CACNG7 CALM2 CAMK1D CAMSAP2 CAMTA1 CAPRIN1 CARF CARNMT1 CASD1 CASP3 CASP4 CASP5 CASTOR1 CBFA2T2 CCDC172 CCDC28A CCL2 CCL7 CCNA2 CCNE1 CCNE2 CCNJ CCNT2 CCSAP CD2AP CD83 CDC14A CDC25A CDC25C CDC50B CDC7 CDH15 CDK8 CDKN1B CDKN1C CDS2 CEBPG CELF2 CELF6 CEMIP2 CEP55 CEP57L1 CEP76 CERCAM CHAC1 CHCHD10 CHD7 CHD9 CHORDC1 CHRM2 CHUK CIAO2A CILK1 CISH CITED4 CLDN12 CLDN24 CMKLR2 CNEP1R1 CNOT4 CNOT6 CNOT6L COA1 COIL COL27A1 COL3A1 COL4A1 COL4A5 COL5A2 COPS4 COPS7B CORO2A COX10 COX14 COX16 COX5A COX7A2L CPA4 CPEB2 CPEB3 CPT2 CRCT1 CREBRF CRIM1 CRY2 CRYZ CTDSPL2 CTH CTPS2 CTSA CTTNBP2 CUTC CXCL12 CXCL2 CXCL8 CYB5A CYB5R4 CYP1B1 CYP24A1 CYP2R1 CYRIB DAGLA DCAF12 DCBLD1 DCK DCP1B DCP2 DDHD1 DDI2 DDTL DENND1B DENND4C DFFB DICER1 DIPK1B DLD DNAJB9 DNAJC19 DNAJC27 DNM3 DNMT3B DOCK10 DOCK4 DOLK DOP1A DORIP1 DPH3 DPY19L1 DUS1L DUSP1 DUSP10 DUSP16 DUSP18 DUSP19 DUSP2 DUSP5 DUSP6 DUSP7 DYNLT1 E2F3 E2F5 E2F6 E2F7 EAF1 ECE2 ECPAS EGR1 EID2B EIF2AK3 EIF4EBP2 ELF4 ELOVL4 ELOVL5 EMP1 ENTPD7 EPAS1 EPB41L4B EPC1 EPDR1 EPG5 ERCC6 ERH ERVMER34-1 ETFDH ETNK1 ETS1 ETV1 ETV3 EXOC8 EZH2 FADS3 FAM124A FAM135A FAM193B FAM217B FAM222B FAM234B FAM91A1 FAR1 FASTKD5 FBN2 FBXO10 FBXO3 FBXO46 FBXW7 FEM1B FGF2 FGF9 FIGN FIGNL2 FMO5 FNDC3A FNDC3B FNIP2 FOS FOXN2 FOXP2 FPGT FPGT-TNNI3K FRAT2 FUCA1 FUT4 FZD6 G2E3 GAL GALNT1 GATA6 GATM GBA2 GCA GEMIN2 GINS1 GLCCI1 GLI2 GLMP GLS GLTP GMCL1 GNB3 GNLY GOLT1B GORAB GPATCH2L GPCPD1 GPR137B GPRC5A GPX7 GRK3 GSAP GTF2B GTPBP2 GYG2 H2AZ2 H3-3A HAS2 HAT1 HAX1 HBG1 HBP1 HBS1L HEATR5B HECTD2 HERPUD1 HHEX HIC1 HIC2 HIVEP1 HMGA2 HMGB2 HMGCS1 HNRNPH3 HOMER1 HOMEZ HOXA3 HOXA9 HOXB2 HSPA14 HSPB7 HSPE1 HSPG2 HTATIP2 HTR7 HYCC2 IGDCC3 IGDCC4 IGF2 IGF2BP1 IGF2BP3 IKZF2 IL1R1 IL1RAP IL6 IMPA1 ING3 ING5 INPP5A INTS2 INTS6L IPMK IPPK IQCJ-SCHIP1 IRAK2 IREB2 IRF9 IRGM IRS2 IRX2 ISCA1 ISCU JAG1 JARID2 JAZF1 JKAMP JPT1 KANK1 KATNAL2 KBTBD2 KBTBD7 KCNA3 KCNIP4 KCNJ2 KCNK2 KCNT2 KCTD16 KCTD21 KDM3A KDM6A KDM7A KGD4 KIAA1958 KIFAP3 KLF3 KLF5 KLHDC3 KLHL15 KLHL28 KLHL3 KMT2C KMT5C KPNA5 KRABD5 KRIT1 KRTAP19-7 KRTAP20-2 L3MBTL1 L3MBTL3 LAMA1 LAPTM4A LARP4 LBR LCE2C LCMT1 LEF1 LEFTY1 LEMD3 LEPR LFNG LGR4 LIG4 LIPA LIPT2 LMBR1L LMO7 LONRF1 LPAR6 LPCAT4 LRATD2 LRIG2 LRIG3 LRRC1 LRRC42 LRRC8B LSM11 LURAP1 LURAP1L LY6K LYPD6 LYPLA1 LYPLA2 LYSMD2 MAGOHB MALT1 MAP2 MAP2K4 MAP3K1 MAP3K8 MAP4K2 MAP4K3 MAPK6 MAPK8 MAPKAPK5 MARCHF3 MARCHF7 MAT2A MATCAP1 MATN3 MAZ MBOAT1 MBP MBTD1 MCTP2 MCU MEAF6 MEAK7 MED21 METTL21A MFAP3 MFHAS1 MGST3 MIDN MIER3 MIGA1 MKNK2 MLLT10 MMADHC MMD MMP1 MNT MOGS MON2 MOV10 MPZL3 MRPL15 MRPL20 MRPL39 MRS2 MSL1 MSL3 MT1A MT1B MT1E MT1M MT2A MTARC1 MTERF1 MTF2 MTFP1 MTHFR MTM1 MVB12B MYB MYC MYCBP MYLIP MYLK4 MYOG NABP1 NARF NCEH1 NCOA5 NDFIP2 NDUFA12 NDUFA2 NDUFA3 NDUFAF6 NDUFB5 NDUFV3 NECAP1 NECTIN2 NET1 NETO1 NFS1 NGF NHEJ1 NHLRC3 NLK NLRX1 NNT NOD1 NOL4L NOP10 NOVA1 NPAT NPEPPS NPHP3 NR4A1 NR6A1 NRAS NREP NSUN3 NTAQ1 NUAK2 NUDCD1 NUP153 NUP50 OLR1 OPA3 OR52N5 OTUD4 OTUD6B OXA1L P3H2 PABPC1 PABPC3 PABPC5 PACC1 PADI1 PAFAH1B2 PANK1 PANK3 PAQR3 PARD6B PATL1 PBX2 PBX3 PCGF3 PCMTD2 PCTP PCYOX1L PDCD1LG2 PDE4B PDE7A PDE7B PDHX PDIK1L PDLIM5 PDLIM7 PDP2 PDS5B PDSS1 PEG10 PELI1 PEX11B PEX13 PFKFB4 PGAP2 PGAP4 PGAP6 PGM2L1 PHF19 PHF5A PHLDB2 PIEZO1 PIGC PIGN PIGP PIGU PJVK PKDCC PKIA PKN2 PLA2G1B PLAG1 PLAGL1 PLAGL2 PLCB1 PLEKHA1 PLK3 PLN PLOD2 PLPP3 PLSCR4 PLXNA4 PMAIP1 PMP22 PNP PNPLA8 PNRC2 POTEF POTEM POU2F1 PPARG PPIC PPIF PPM1A PPP1CA PPP1CC PPP1R15B PPP1R3C PPP1R3D PPP2R5C PPP4R3A PPP6C PPT1 PPT2 PRDM1 PRDM2 PRDM5 PRELID2 PRKAA1 PRKAG2 PRKCE PRKX PRPS1 PRPS1L1 PRR5L PRSS22 PSG9 PSKH1 PSMA6 PTAR1 PTEN PTGR3 PTHLH PTPN3 PTPN4 PURG PWWP2A QRFP RAB13 RAB1A RAB28 RAB3A RAD17 RAD9A RALGAPB RAMAC RANBP2 RAP2C RARS1 RASA2 RASD1 RB1 RBM12B RBM15B RBM24 RBMS1 RCE1 RCHY1 RECK RFC3 RFFL RFX7 RGMB RGPD5 RGS16 RGS2 RHEBL1 RHOBTB1 RIC1 RIMKLB RIPOR2 RIT2 RMND5A RNF138 RNF141 RNF170 RNF38 RNF41 RNFT1 RNMT ROR1 RPGRIP1L RPIA RPL22 RPL23 RPL26L1 RPN2 RPS14 RPS28 RPS3A RPUSD3 RREB1 RRP8 RTKN RUBCNL RUFY3 RUNX1 S100A1 S100A11 S1PR5 SALL1 SALL4 SAMD13 SATB2 SCHIP1 SCML1 SCML2 SDHD SEC24A SECISBP2 SECISBP2L SEMA7A SEPTIN14 SERPINB9 SERPINE2 SERTAD3 SESN1 SESN2 SETBP1 SETD6 SFXN1 SGK1 SGK3 SHISA5 SIAH1 SIRT1 SIRT4 SKIDA1 SKP2 SLAIN2 SLAMF9 SLC10A7 SLC16A6 SLC17A5 SLC19A2 SLC25A13 SLC25A37 SLC25A53 SLC26A6 SLC29A1 SLC2A14 SLC2A3 SLC35D2 SLC35F5 SLC38A2 SLC38A6 SLC38A9 SLC39A8 SLC40A1 SLC45A4 SLC46A3 SLC5A6 SLC67A2 SLC71A1 SLC7A6 SLC9B1 SLF2 SMAGP SMARCAD1 SMCO4 SMIM13 SMIM3 SMYD2 SNAPIN SNN SNRK SNRPD1 SNX16 SNX24 SNX4 SOAT1 SOCS1 SOS2 SOWAHC SOX5 SPATA6 SPATA7 SPATA9 SPCS1 SPG7 SPRED1 SPRR2E SPRY1 SPRY4 SPRYD4 SPTBN4 SRD5A3 SS18L1 SSH2 ST3GAL5 ST3GAL6 STARD13 STK35 STK38L STK39 STK40 STRADB STX12 STX3 SUCO SUPT3H SVIP SWSAP1 SWT1 SYNGR2 SYNJ2BP-COX16 SYNRG SYVN1 TAC4 TADA2B TAF5L TANC1 TARBP2 TBC1D7 TBP TBPL1 TCF7L1 TDG TEKT4 TENT5A TET1 TET2 TFAM TFPI TGFBR2 THAP2 THAP5 THEM4 TICRR TIMM8B TLK1 TLNRD1 TLR5 TM2D2 TMA7 TMED5 TMEM100 TMEM101 TMEM106A TMEM131L TMEM150A TMEM161B TMEM167A TMEM177 TMEM237 TMEM245 TMEM267 TMEM50B TMEM64 TMEM88 TMSB15B TMTC4 TNFAIP3 TNFRSF11B TNFRSF12A TNFSF10 TNFSF4 TNFSF9 TNRC6A TOR2A TP53INP1 TPP2 TRAF4 TRANK1 TRAPPC1 TRAPPC13 TRAPPC14 TRIB1 TRIM23 TRPC3 TSC22D2 TSC22D3 TSPAN12 TSPAN9 TSPYL1 TTC17 TTC33 TTC9C TTLL11 TUBE1 TUBGCP3 TUSC2 TXNIP U2SURP UBN2 UBTD2 UBXN8 UCHL3 UGT3A2 UHMK1 ULK3 UQCC6 UQCR10 USP10 USP31 USP37 USP40 USP44 USP45 USPL1 UTP11 UTY VAPB VCPKMT VMAC VPS36 VPS4B VPS54 VRK3 WASF1 WDCP WDR20 WEE1 WHRN WIPI1 WSB1 WWOX XKR8 XPO6 XYLT2 YOD1 YRDC YTHDF1 YTHDF2 YTHDF3 ZBED4 ZBTB34 ZBTB39 ZBTB49 ZBTB5 ZC2HC1A ZCCHC10 ZCCHC2 ZCCHC3 ZCCHC8 ZCCHC9 ZDBF2 ZDHHC13 ZEB2 ZFAND3 ZFAND5 ZFHX3 ZFHX4 ZFP36 ZFP36L1 ZFP37 ZFP62 ZFYVE16 ZFYVE26 ZHX1-C8orf76 ZKSCAN4 ZNF10 ZNF100 ZNF107 ZNF117 ZNF121 ZNF124 ZNF136 ZNF138 ZNF141 ZNF174 ZNF180 ZNF195 ZNF208 ZNF211 ZNF217 ZNF222 ZNF233 ZNF253 ZNF254 ZNF257 ZNF266 ZNF267 ZNF273 ZNF280D ZNF281 ZNF284 ZNF286A ZNF3 ZNF320 ZNF34 ZNF341 ZNF346 ZNF35 ZNF362 ZNF404 ZNF429 ZNF43 ZNF430 ZNF431 ZNF439 ZNF44 ZNF442 ZNF473 ZNF479 ZNF486 ZNF492 ZNF493 ZNF518A ZNF530 ZNF543 ZNF549 ZNF567 ZNF579 ZNF595 ZNF600 ZNF606 ZNF615 ZNF626 ZNF644 ZNF658 ZNF662 ZNF669 ZNF675 ZNF676 ZNF678 ZNF680 ZNF681 ZNF682 ZNF697 ZNF699 ZNF700 ZNF709 ZNF714 ZNF718 ZNF721 ZNF726 ZNF727 ZNF728 ZNF729 ZNF730 ZNF732 ZNF736 ZNF737 ZNF738 ZNF783 ZNF791 ZNF792 ZNF816 ZNF823 ZNF844 ZNF846 ZNF85 ZNF879 ZNF880 ZNF91 ZNF92 ZNF93 ZNF99 ZNFX1 ZPLD1 ZSCAN25 ZSCAN29 ZSWIM4 ZSWIM6 ZSWIM7
